Paper: PMC10172487
Source: Rummagene, which extracts columns of genes from supplementary tables. Genes are given as human symbols even where the study used another organism, and not in the table's order.

Column: fnmol-16-1134839.nxml--Transcription_factor
Caption: photoreceptor development. These transcription factors include OTX2, CRX, NEUROD1, NRL, NR2E3, THRB, and RXRG (**Table 1**)  Selected transcription factors in this reviewOTX2RPE specification (Martinez-Morales et al., 2001)RPC specification (Trimarchi et al., 2008; Emerson and Cepko, 2011; Muranishi et al., 2011; Buenaventura et al., 2018)Photoreceptor genesis (Nishida et al., 2003)Bipolar cell genesis (Koike et al., 2007)Horizontal cell genesis (Sato et al., 2007)CRXNEUROD1NRLNR2E3THRBRXRG
Genes (7): CRX, NEUROD1, NR2E3, NRL, OTX2, RXRG, THRB
